Paper: PMC10558565
Gene lists read by software from the paper's tables and supplementary files (Rummagene). Names were converted to human gene symbols, whatever the organism studied; row order is not kept.

Column: 42003_2023_Article_5376.nxml--Closest_gene; 42003_2023_5376_MOESM4_ESM.xlsx-Supplementary_Data14-Unnamed_4
Caption: four natural log-transformed HRV traits (RMSSD, RMSSDc, SDNN, and SDNNc) identified 23 genetic variants (**1**)  Genome-wide significant variants in 16 loci associated with HRV traitsRNF220GNB4LINCR-0002HNRNPA0KLHL3PPIL1CHRM2GNG11KCNJ5MED13LLINC00477SYT10ALG10BRGS6NEO1C16orf72NDUFA11
Genes (15): ALG10B CHRM2 GNB4 GNG11 HAPSTR1 HNRNPA0 KCNJ5 KLHL3 MED13L NDUFA11 NEO1 PPIL1 RGS6 RNF220 SYT10

Column: 42003_2023_5376_MOESM4_ESM.xlsx-Supplementary_Data6-Unnamed_13; 42003_2023_5376_MOESM4_ESM.xlsx-Supplementary_Data6-Unnamed_14
Caption: Supplementary Data **1**  Supplementary Data 1-14
Genes (20): ALG10B ARHGAP32 C6orf89 CAPS CPNE5 FAM13B GNB4 GNG11 GNGT1 HCN4 KCNJ5 KLHL3 NEO1 PKD2L2 PPIL1 RANBP3 RGS6 RNF220 SYT10 TP53AIP1

Column: 42003_2023_5376_MOESM4_ESM.xlsx-Supplementary_Data7-Unnamed_5
Caption: Supplementary Data **1**  Supplementary Data 1-14
Genes (8): GNG11 HCN4 KIAA1755 NDUFA11 NEO1 PPIL1 RGS6 SYT10
